Paper: PMC7414742
Gene lists read by software from the paper's tables and supplementary files (Rummagene). Names were converted to human gene symbols, whatever the organism studied; row order is not kept.

Column: 13071_2020_Article_4283.nxml--State
Caption: From 20**1**  Top geographical sources of imported dogsNMTXOKCOKSNELA
Genes (5): AQP1, BSG, CASP4, ELANE, GNE
